Gene lists read by software from the paper's tables and supplementary files (Rummagene). Names were converted to human gene symbols, whatever the organism studied; row order is not kept.

Genes (112): ABCB4, ADAM15, ADORA3, AFAP1L2, AFF3, AFG2A, AGPAT5, AMDHD2, ANKRD28, AP3S2, ARMC8, AURKAIP1, B3GNT6, BACH2, BANK1, BDP1, BLK, CACNB2, CAND2, CATSPER1, CCDC50, CCL23, CCNA1, CD101, CD19, CD200, CD22, CD72, CDT1, CELSR1, CHML, CHST13, CLDND1, CLEC4D, CNTLN, COBLL1, COL4A3, CR2, CRYBB2, CST4, DPF3, E2F5, EBF1, ENTPD2, EPAS1, FAM3C, FBXL13, FCRL1, FCRL2, FCRL3, FCRL5, FCRLA, GLOD4, GPM6A, HLA-DQA1, HLA-DQB1, HLCS, ICOS, IFT74, ITGB2, KCNQ5, KDSR, KLF12, KLHL14, LAMC1, LARGE1, LDHAL6B, LOC102724971, MIA, MS4A1, N4BP2, OASL, OSBPL10, OXCT1, PATJ, PAX3, PCDH9, PLEKHA2, PLEKHG1, PLPP5, PPAT, RAB30, RALGPS2, RAPGEF2, RHCE, RPL30, RPL5, RPS16, SDK2, SESN1, SLC9A7, SMC2, ST8SIA1, STAP1, STRBP, SYNPO, TAF4B, TBC1D4, TCF4, THNSL1, TNFRSF13C, TNNI2, TPD52, TSHZ2, TTC12, TTC9, ZNF177, ZNF507, ZNF600, ZNF677, ZNF83, ZXDA
Column: pone.0107381.s001.docx-1-Gene_Name
Caption: and processing have been previously described [7] and are included in the supporting information (**File S1**)  Contains supporting information for methods and results sections, and Tables S1, S2, S3, S4 and S5. (DOCX)  Click here for additional data file

Paper: PMC4179270
